Source: Rummagene, which extracts columns of genes from supplementary tables. Genes are given as human symbols even where the study used another organism, and not in the table's order.

Genes (150): DCPS, CHGA, GOLGA5, VIRMA, ABCA4, GCLM, ESRP2, CHCHD3, NR5A1, FMO1, GTF2H3, SPINK4, ITFG1, LGMN, PTGR3, FMO2, C4BPA, RASL11B, TCTN2, DDB1, SLC7A6OS, C1orf116, PFKFB2, EXOC4, INHA, PIGR, SPICE1, SALL1, PPP1R14C, DAGLA, F3, DIAPH3, LUM, NPFF, MAPKAPK2, NELL1, SYT7, SLC4A3, FMOD, OPTC, CDON, NCOR2, NEK6, KIRREL3, PREX1, KIT, EML5, FADS2, CHPF, DDX55, FOXJ2, SSBP2, GAS1, SNRNP35, FMO4, ZNF664, NR6A1, SAXO4, IL10, IL19, PGA5, PCED1B, N4BP1, RBPJ, MAP3K12, THEMIS, FOXG1, LRRC10B, SBNO1, ATP6V0A2, CPSF7, SIRAL1, RPLP2, SLC7A6, C4BPB, KMT5A, IL24, OGFOD1, IL20, FADS1, AMHR2, DCN, ANKRD55, EIF5B, DNAH10, SORL1, NUDT21, ABCA13, OBSL1, LHX2, SOX6, NETO2, RPUSD4, SRPRA, ITPK1, ZNF516, AMFR, TMEM216, LYSET, RILPL2, SMPD3, TENT4A, ADGRD2, RFLNA, KERA, BTBD7, FEN1, WT1, SLC6A5, TMEM138, TIRAP, REV1, GBE1, NECAP1, ST3GAL4, PID1, TKFC, ZC3H14, PRMT7, STK11IP, MYC, SHLD2, PTPRK, RILPL1, RIN3, NFATC3, NFX1, CCDC92, FCAMR, AVL9, BAG1, SP1, VWCE, YOD1, BTG2, GON7, TARBP2, ATP2B4, ATP8B4, CHMP5, TMEM198, ITGA9, FOXRED1, PSMB7, ABCD3, MYRF, PRELP, TSHZ1, FCMR, CYB561A3
Column: pone.0190080.s001.xlsx-Genes_for_all_populations-Gene_name
Caption: pig, Warthog, Busia and Homabay populations and the complete list is available in the **S1 Appendix**  List of genes identified in the top 0.25% iHS value for signatures of selection in Bush pig, Busia, Homabay, and Warthog populations.(XLSX)  Click here for additional data file

Paper: PMC5777648
